Source: Rummagene, which extracts columns of genes from supplementary tables. Genes are given as human symbols even where the study used another organism, and not in the table's order.

Genes (25): MRPL48, ACAT1, MRPL39, MRPL22, ERAL1, MRPL40, MRI1, PYCR1, MTHFD2, MRPL19, MRPL9, EHD4, EARS2, CTTNBP2, NDUFA2, ALAS1, MTPAP, MRPL47, MRPS30, ARCN1, MTNAP1, THEM4, NDUFA7, ETFB, MRPL13
Column: NIHMS1766439-supplement-3.xlsx-ATAD3A-wild_type-Unnamed_2
Caption: We also identified 30 other candidate preys associated only with the G355D mutant bait (**Table S2**)

Genes (30): PRKACB, DDOST, TUBB3, IMMT, ECSIT, ITPA, XPO7, HSPE1, TM9SF3, PYGB, MRPL10, BCS1L, DERL1, HSPD1, IDH3A, SLC25A6, LDHA, SLC25A5, ACAD9, STT3A, ARHGEF2, ATP5PD, PMPCA, DHRS7B, RTN4IP1, GALK1, TOMM40, ABLIM1, SLC25A10, CARS2
Column: NIHMS1766439-supplement-3.xlsx-ATAD3A-mut-G355D-PreyGene
Caption: We also identified 30 other candidate preys associated only with the G355D mutant bait (**Table S2**)

Paper: PMC8785211
